Paper: PMC10751912
Gene lists read by software from the paper's tables and supplementary files (Rummagene). Names were converted to human gene symbols, whatever the organism studied; row order is not kept.

Column: Table_1.xlsx-Table_S1-Unnamed_2
Caption: significantly more than doubled after a 5 Gy dose at 48 h post-IR ( **Supplementary Table 1**)  Click here for additional data file
Genes (58): TNF CCL20 CCL7 CCL3 CCL5 IL22 THPO CXCL11 CXCL1 ADIPOQ CXCL13 SPP1 IL15 CSF1 OSM IL11 MIF C5 CXCL10 IL18 IL6 CCL24 CXCL2 CCL22 IL1RN HPRT1 CCL13 CCL11 B2M IL9 IL7 LTB CCL17 CX3CL1 IL5 CCL2 IL27 CNTF CXCL5 CCL19 FASLG CXCL8 LTA CXCL16 CXCL12 IL16 MSTN CSF3 IL10 CCL8 GPI IL24 IL13 LIF CXCL9 CCL1 NODAL CCL21

Column: Table_1.xlsx-Table_S1-Unnamed_11
Caption: significantly more than doubled after a 5 Gy dose at 48 h post-IR ( **Supplementary Table 1**)  Click here for additional data file
Genes (57): IL22 IL24 CXCL2 CXCL9 IL16 SPP1 IL18 CCL17 IL15 CCL1 CCL24 CSF3 CCL5 THPO C5 IL11 CXCL11 NODAL CCL7 B2M OSM CCL11 CCL3 LTB IL27 IL1RN LIF CNTF CXCL12 TNF ADIPOQ CXCL16 CCL13 CXCL8 CSF1 IL13 CCL21 CXCL13 CXCL10 MSTN CCL8 FASLG CCL2 IL9 CX3CL1 GPI IL10 IL7 IL5 CXCL1 CCL22 LTA CCL20 MIF CXCL5 CCL19 IL6

Column: Table_1.xlsx-Table_S2-Supplementary_Table_2
Caption: significantly more than doubled after a 5 Gy dose at 48 h post-IR ( **Supplementary Table 1**)  Click here for additional data file
Genes (74): IRF1 GBP1 VEGFA TYK2 IFI16 MX1 TLR7 IRF9 B2M HLA-G SOCS1 STAT3 TNFSF10 MNDA IFIT3 HLA-E MET PML JAK2 MX2 IL6 IFITM1 IL10 STING1 TIMP1 CXCL10 CASP1 TLR8 PRKCZ RPLP0 IFIT1 IFI6 BST2 CD80 TAP1 HLA-B TLR3 OAS1 HLA-A CD70 CRP CAV1 TICAM1 CCL2 CD86 BAG3 TRAF3 IFITM2 CIITA MYD88 TLR9 RIGI SHB JAK1 IFITM3 IFIH1 ADAR STAT1 IRF3 IFI30 CDKN1B IFIT2 PSME2 IL15 CCL5 ISG15 IRF5 OAS2 NMI IFI27 ISG20 STAT2 NOS2 EIF2AK2
